Gene lists read by software from the paper's tables and supplementary files (Rummagene). Names were converted to human gene symbols, whatever the organism studied; row order is not kept.

Genes (11): METTL3 IGF2BP1 YTHDF1 VIRMA FTO IGF2BP3 WTAP YTHDC2 METTL14 IGF2BP2 ALKBH5
Column: fphar-16-1565738.nxml-TABLE_2-Gene

Genes (19): KDM5B EP300 LIMK1 FAM120A CCR9 DDX23 TRAF5 FOXO3 GLS ARF6 PARP1 CDKAL1 EGFR CSF2 DDIT3 FOXM1 SIVA1 ULK1 ABCB1
Column: fphar-16-1565738.nxml-TABLE_2-Downstream_targets

Paper: PMC12066682
